Gene lists read by software from the paper's tables and supplementary files (Rummagene). Names were converted to human gene symbols, whatever the organism studied; row order is not kept.

Genes (55): ACYP1, ADRA1B, AQP1, CBL, CCL28, CR1L, CST3, DBNL, DPP10, DUS2, EFCC1, FARP1, FKBP15, GDNF, IFT57, ITPR1, KITLG, LMO4, MKX, MYD88, NCOA7, NID1, NPHP1, NPNT, NR2F2, NR4A2, OPHN1, PAMR1, PAN3, PDE5A, PLN, PPP1R12A, PPP1R14A, PTCD3, RAB18, RBBP7, RIMS2, RIPOR2, RNPEP, RPE, RRP1B, SCAMP2, SCARB2, SCUBE3, SETBP1, SH2D4B, SORBS2, STT3A, THBS1, TMEM255A, TMEM43, TNFRSF21, TPPP, TRAF3IP2, ZDHHC9
Column: 1471-2164-14-443.nxml--Gene_Symbol
Caption: for quantitative PCR from the most representative public ID sequence specified by Affymetrix annotation [3**5**]  Quantitative PCR primers and conditionsKCNE1PCSK5TNFRSF21IRX1FHOD3AGTR1GPRC5C

Genes (53): ACYP1, ADRA1B, AQP1, CBL, CCL28, CR1L, CST3, DBNL, DPP10, DUS2, EFCC1, FARP1, FKBP15, GDNF, ITPR1, KITLG, LMO4, MKX, MYD88, NCOA7, NID1, NPHP1, NPNT, NR2F2, NR4A2, OPHN1, PAMR1, PAN3, PDE5A, PLN, PPP1R12A, PPP1R14A, PTCD3, RAB18, RBBP7, RIMS2, RIPOR2, RNPEP, RPE, RRP1B, SCAMP2, SCARB2, SCUBE3, SETBP1, SH2D4B, SORBS2, THBS1, TMEM255A, TMEM43, TNFRSF21, TPPP, TRAF3IP2, ZDHHC9
Column: 1471-2164-14-443.nxml--Human_ortholog
Caption: for quantitative PCR from the most representative public ID sequence specified by Affymetrix annotation [3**5**]  Quantitative PCR primers and conditionsKCNE1PCSK5TNFRSF21IRX1FHOD3AGTR1GPRC5C

Genes (9): AGTR1, BMP3, FHOD3, GPRC5C, IRX1, KCNE1, PCSK5, RPLP0, TNFRSF21
Column: 1471-2164-14-443.nxml--Unnamed_1
Caption: for quantitative PCR from the most representative public ID sequence specified by Affymetrix annotation [3**5**]  Quantitative PCR primers and conditionsKCNE1PCSK5TNFRSF21IRX1FHOD3AGTR1GPRC5C

Genes (7): AGTR1, FHOD3, GPRC5C, IRX1, KCNE1, PCSK5, TNFRSF21
Column: 1471-2164-14-443.nxml--Gene_Identifier
Caption: for quantitative PCR from the most representative public ID sequence specified by Affymetrix annotation [3**5**]  Quantitative PCR primers and conditionsKCNE1PCSK5TNFRSF21IRX1FHOD3AGTR1GPRC5C

Paper: PMC3716534
